Paper: PMC8477010 (part 4 of 7)
Gene lists read by software from the paper's tables and supplementary files (Rummagene). Names were converted to human gene symbols, whatever the organism studied; row order is not kept.

Column: Table_8.XLSX-Cell-type-specific-Unnamed_138
Genes (8): CSF1R, FABP3, FIGN, GREM1, KCNA3, NEU2, PPP1R3D, RRAS2

Column: Table_8.XLSX-Cell-type-specific-Unnamed_139
Genes (9): DDAH1, FMNL2, GRID1, IL11, KCNC1, NCAN, NDRG1, NKIRAS1, PFKP

Column: Table_8.XLSX-Cell-type-specific-Unnamed_140
Genes (9): ALOX5, FNBP1, GRIN2A, KCND3, NAT8, NCKAP5, NKX3-1, PSKH1, TBR1

Column: Table_8.XLSX-Cell-type-specific-Unnamed_141
Genes (8): C1QA, CXCL2, EPHA3, GRINA, KCNH2, NME1, NPHS1, PDPN

Column: Table_8.XLSX-Cell-type-specific-Unnamed_142
Genes (9): FJX1, FOXN2, GSE1, KALRN, KCNIP1, MUC5B, NMNAT3, NTSR2, PLEKHA2

Column: Table_8.XLSX-Cell-type-specific-Unnamed_143
Genes (9): CROT, FRMD8, HLA-DMA, KCNMB2, NPNT, NRXN3, NT5E, OAT, PIGA

Column: Table_8.XLSX-Cell-type-specific-Unnamed_144
Genes (9): DYNC1I1, FKBP10, FTH1, HAS3, KCTD6, LITAF, NTN5, PAG1, TRAF2

Column: Table_8.XLSX-Cell-type-specific-Unnamed_145
Genes (9): FBXO2, GAL3ST1, GPR6, HECTD2, KCTD8, MGP, NTSR1, PAQR7, RNASE1

Column: Table_8.XLSX-Cell-type-specific-Unnamed_146
Genes (9): CLU, COL13A1, GALNT6, HS6ST3, KLHDC2, MICALL1, NUMB, PAQR8, SYP

Column: Table_8.XLSX-Cell-type-specific-Unnamed_147
Genes (9): GAMT, H2BC12, HTR4, KLHL29, NXPH3, PCED1B, PHLDA3, RASL10A, THBS4

Column: Table_8.XLSX-Cell-type-specific-Unnamed_148
Genes (9): GHDC, HUNK, IGSF1, KLHL32, NLRP3, NTF3, OCM2, PDGFRL, TSPAN15

Column: Table_8.XLSX-Cell-type-specific-Unnamed_149
Genes (9): ASB4, GJB1, IDO2, KRT73, OLFM3, OPN3, PELI2, SMAD7, SMO

Column: Table_8.XLSX-Cell-type-specific-Unnamed_150
Genes (9): GJC2, IFNGR2, IRS2, LANCL3, OPRK1, PAK6, PGM1, PRKD1, SIRT2

Column: Table_8.XLSX-Cell-type-specific-Unnamed_151
Genes (9): CCNYL1, GJC3, HECW1, INSL5, LDOC1, OSBP2, POLR3H, TMEM51, ZNF211

Column: Table_8.XLSX-Cell-type-specific-Unnamed_152
Genes (9): ADD2, GLOD4, IL12RB1, IRAK1BP1, LHFPL5, NTRK2, OSBPL1A, PPP1R14B, ST6GALNAC3

Column: Table_8.XLSX-Cell-type-specific-Unnamed_153
Genes (9): CCN1, ERGIC3, GNA12, ITGBL1, LIG1, OTUD3, PACS2, PPP1R3D, PRMT8

Column: Table_8.XLSX-Cell-type-specific-Unnamed_154
Genes (9): ADCY1, CNMD, CXCL14, GNG7, JPH1, LIMK1, OVOL2, PPP1R3G, TMEM47

Column: Table_8.XLSX-Cell-type-specific-Unnamed_155
Genes (9): GNG8, JPH4, LMO3, LRP12, PACS1, PRDX6, PYGB, SIPA1L1, SRD5A1

Column: Table_8.XLSX-Cell-type-specific-Unnamed_156
Genes (9): ENPP2, GEM, GOLGA7, IER3, KBTBD11, LYPD6, PAK1, PRKD1, SLC6A17

Column: Table_8.XLSX-Cell-type-specific-Unnamed_157
Genes (9): GPD1, KCNA4, KCNJ16, LYSMD4, PAK5, PAX3, PROCA1, SYT16, ZDHHC9

Column: Table_8.XLSX-Cell-type-specific-Unnamed_158
Genes (8): BIN1, GPR155, KCNB2, LAS1L, MAGED2, PCDH7, RAB34, UNC5D

Column: Table_8.XLSX-Cell-type-specific-Unnamed_159
Genes (9): CHGB, GPR37, ITPKA, KCNG2, LIX1, MAGEE1, PCP4, RANBP3L, SYTL2

Column: Table_8.XLSX-Cell-type-specific-Unnamed_160
Genes (8): CDC42, DBNDD2, GPR62, KCNQ3, MAGI1, MAOB, PCSK5, RASA2

Column: Table_8.XLSX-Cell-type-specific-Unnamed_161
Genes (9): ACSL1, GRB14, HTR7, KLF16, MAP3K9, PDE1B, PLD2, RB1, SPOCK1

Column: Table_8.XLSX-Cell-type-specific-Unnamed_162
Genes (9): CYP4A11, GRHPR, KLHL22, MAP7D2, NDRG2, PDE8B, PYCR1, RASGRF1, RBM20

Column: Table_8.XLSX-Cell-type-specific-Unnamed_163
Genes (9): DIRAS2, FBLN2, GSN, KLHL3, MAPK8, PDZRN3, PTTG1, RCN2, RORB

Column: Table_8.XLSX-Cell-type-specific-Unnamed_164
Genes (9): DPYSL3, GSS, KCNS2, KLK7, MAPK9, MCC, PFKP, RELT, SERINC5

Column: Table_8.XLSX-Cell-type-specific-Unnamed_165
Genes (8): GABRB3, GYG1, KRT2, PI4KA, PIK3R3, POC1B-GALNT4, RGMA, VDR

Column: Table_8.XLSX-Cell-type-specific-Unnamed_166
Genes (9): GABRG1, HAUS3, KRT79, LMO7, MCF2, PIP5K1C, PRKD3, RGS20, TMCC3

Column: Table_8.XLSX-Cell-type-specific-Unnamed_167
Genes (9): CRYAB, CTSS, HAUS5, KSR1, LIN7B, LRP4, MGAT5B, PLK5, RLBP1

Column: Table_8.XLSX-Cell-type-specific-Unnamed_168
Genes (9): BUD23, CPNE4, FADS2, HCN2, LCT, MICU3, MITF, PNMA1, RNF180

Column: Table_8.XLSX-Cell-type-specific-Unnamed_169
Genes (9): ENC1, GSS, HEPH, HINT3, LENEP, MID2, POU6F2, ROM1, TRPV6

Column: Table_8.XLSX-Cell-type-specific-Unnamed_170
Genes (9): HIP1R, LMO1, MME, PPARG, PRKCG, PSG3, PTPRD, SCARA3, SLC6A11

Column: Table_8.XLSX-Cell-type-specific-Unnamed_171
Genes (9): ATP1B2, EMILIN2, FARS2, HIPK2, LGI2, LMO7, MRAP2, PPM1L, SDSL

Column: Table_8.XLSX-Cell-type-specific-Unnamed_172
Genes (9): H2BC14, LRFN2, PRDM8, PWWP3B, SESN3, SFXN5, SLC24A2, SULT4A1, TNFSF12

Column: Table_8.XLSX-Cell-type-specific-Unnamed_173
Genes (9): BRCA1, GATA1, HMGCS1, KCNAB1, LRRC73, MYH13, PLXNB1, PRKACB, SKIDA1

Column: Table_8.XLSX-Cell-type-specific-Unnamed_174
Genes (8): LRRC7, LRRN1, MYO16, PRKG2, PTH, SLC12A9, SMPDL3A, ST8SIA4

Column: Table_8.XLSX-Cell-type-specific-Unnamed_175
Genes (9): ALDH1A2, HS3ST1, LCORL, LRRN2, MPPED1, MYO3B, PRRT2, SLC13A3, VIT

Column: Table_8.XLSX-Cell-type-specific-Unnamed_176
Genes (9): CSH2, HSD17B10, LHX2, LRRN4, MYPOP, OPCML, PRRT3, SCN3B, SLC18B1

Column: Table_8.XLSX-Cell-type-specific-Unnamed_177
Genes (9): FGF9, HSD17B12, LYPD1, NALCN, PSMB10, SARDH, SLC1A4, SSTR3, SUSD5

Column: Table_8.XLSX-Cell-type-specific-Unnamed_178
Genes (8): E2F8, H2BC11, HSD17B7, NAP1L3, PTPRK, SLC25A20, SNCA, ZFP36L2

Column: Table_8.XLSX-Cell-type-specific-Unnamed_179
Genes (9): CAPN5, CILK1, GPC6, MAGEB16, NAP1L5, R3HDM2, SLC25A33, SLC2A14, SORL1

Column: Table_8.XLSX-Cell-type-specific-Unnamed_180
Genes (9): CDC42EP2, IL12RB1, MAGEE2, NEB, RANGAP1, RELN, SLC26A6, TIAM1, TPH2

Column: Table_8.XLSX-Cell-type-specific-Unnamed_181
Genes (9): CNGB1, FGFR1, IL1RAP, MAP4, NECAB1, PABIR2, PDE10A, RAP1GAP2, SLC27A1

Column: Table_8.XLSX-Cell-type-specific-Unnamed_182
Genes (7): CCKBR, IL23A, MYL3, NCAN, NECAB2, RASGEF1C, SLC30A10

Column: Table_8.XLSX-Cell-type-specific-Unnamed_183
Genes (9): HACL2, MAST3, NETO1, PRKAR1B, PTPN1, RPRM, SLC36A2, TES, UPP1

Column: Table_8.XLSX-Cell-type-specific-Unnamed_184
Genes (9): GPLD1, ITGAD, MATK, NGF, PDGFRA, RAMP3, RPS6KA3, SLC46A1, SLC8A1

Column: Table_8.XLSX-Cell-type-specific-Unnamed_185
Genes (9): CACNA2D3, JOSD2, KCNN2, KLK6, MATN2, NKRF, PGAP2, RRAGD, SLC6A11

Column: Table_8.XLSX-Cell-type-specific-Unnamed_186
Genes (9): BMP6, KAT2B, LMTK1, MC4R, NNMT, NRGN, RNF182, RSPO1, SLC7A11

Column: Table_8.XLSX-Cell-type-specific-Unnamed_187
Genes (9): CLSTN3, ITGA7, KCNA1, MCHR1, NPAS1, OTC, PRKCZ, RTL1, SLITRK2

Column: Table_8.XLSX-Cell-type-specific-Unnamed_188
Genes (9): CAMTA1, JAK3, KCNK1, KCTD13, MATN4, MEGF11, NPY, RXFP2, SNTA1

Column: Table_8.XLSX-Cell-type-specific-Unnamed_189
Genes (9): CDH9, EFEMP1, FOS, KIF13A, MEGF9, NRIP3, RAB33A, SAMD12, SPIRE1

Column: Table_8.XLSX-Cell-type-specific-Unnamed_190
Genes (8): DENND2B, HTR1B, KIF13B, MFAP3L, NRTN, PTPRE, SCN4B, SPRY2

Column: Table_8.XLSX-Cell-type-specific-Unnamed_191
Genes (9): CXCL12, DMRTA2, KIF19, MICAL2, NUDT10, RIMS2, SCUBE1, SPRY4, WDR73

Column: Table_8.XLSX-Cell-type-specific-Unnamed_192
Genes (9): ANK3, CD44, KLHL2, MRTFA, NXPH1, RGS16, SDK2, SRC, ST8SIA2

Column: Table_8.XLSX-Cell-type-specific-Unnamed_193
Genes (8): ITGAV, KCTD14, KLK6, OBSL1, SEC16B, SLC7A14, STARD6, ZDHHC14

Column: Table_8.XLSX-Cell-type-specific-Unnamed_194
Genes (9): ARMH4, GRM7, KNDC1, MBOAT7, MSRA, NUPR1, OPTN, SEMA3A, SYCP2

Column: Table_8.XLSX-Cell-type-specific-Unnamed_195
Genes (8): DPP10, GLUL, KRCC1, MST1R, OSBPL8, PDE8A, SEMA5B, TFCP2L1

Column: Table_8.XLSX-Cell-type-specific-Unnamed_196
Genes (9): ACAA2, GRPEL1, LCORL, MATK, MTUS2, OXR1, PUS7, SHF, THBS4

Column: Table_8.XLSX-Cell-type-specific-Unnamed_197
Genes (9): LGI3, NAA38, OXTR, PCP4, SKAP1, SORCS2, TM7SF2, TNS3, VAMP5

Column: Table_8.XLSX-Cell-type-specific-Unnamed_198
Genes (9): LIMCH1, MLLT11, NAPG, NOD1, PAFAH1B3, SLC16A11, SLC2A10, SLC6A15, TMEM129

Column: Table_8.XLSX-Cell-type-specific-Unnamed_199
Genes (9): ACKR5, CHGB, LMF1, NAT14, PAM, PSTPIP2, SLC24A2, TLCD5, TST

Column: Table_8.XLSX-Cell-type-specific-Unnamed_200
Genes (9): CLIC4, ITGB3, LSM5, LY6H, NBEA, OPLAH, PANX1, SLCO4C1, TMEM218

Column: Table_8.XLSX-Cell-type-specific-Unnamed_201
Genes (9): CH25H, DGKG, FRMPD1, KMT5A, LSS, NCKAP1, PAPPA, SLIT2, TMIE

Column: Table_8.XLSX-Cell-type-specific-Unnamed_202
Genes (9): KCNQ5, LZTS2, NCOA7, PARM1, PPIL6, SOX5, SRC, TMOD2, TPRKB

Column: Table_8.XLSX-Cell-type-specific-Unnamed_203
Genes (9): ALK, GPC4, MAG, NDST3, OLIG2, PCDHB6, SCN3A, SRPX2, TRPS1

Column: Table_8.XLSX-Cell-type-specific-Unnamed_204
Genes (8): ENPP4, EYA1, HS3ST5, MAL, NDST4, PCDHB3, SSTR2, TTYH1

Column: Table_8.XLSX-Cell-type-specific-Unnamed_205
Genes (8): ARK2C, CLTCL1, DDR2, MAP6D1, NEDD4L, PCLO, ST3GAL5, TMCC2

Column: Table_8.XLSX-Cell-type-specific-Unnamed_206
Genes (8): ACHE, ITGA6, MAP7, NLGN1, PDXK, SLC22A5, STARD10, UBIAD1

Column: Table_8.XLSX-Cell-type-specific-Unnamed_207
Genes (9): CD82, KCNIP4, MAPK3, NOS1AP, PEBP1, PTPN2, PTPRZ1, STAT4, UGP2

Column: Table_8.XLSX-Cell-type-specific-Unnamed_208
Genes (6): GLUD2, NOS1, PEG3, SLAIN1, STRBP, USP43

Column: Table_8.XLSX-Cell-type-specific-Unnamed_209
Genes (9): CCL4, IGFBP2, KCNA4, MBP, NPAS2, PIP5KL1, SH3BP4, STX1A, USP51

Column: Table_8.XLSX-Cell-type-specific-Unnamed_210
Genes (9): MICALL1, NPBWR1, NPL, PITPNM1, PLEKHA1, SULT2B1, TMOD3, UPK1A, UTP14C

Column: Table_8.XLSX-Cell-type-specific-Unnamed_211
Genes (9): CPLX1, MOBP, NHERF1, NPDC1, PLEKHB2, SEMA4B, TBR1, TPD52, WASF3

Column: Table_8.XLSX-Cell-type-specific-Unnamed_212
Genes (9): GCH1, LPP, MOG, NPHP4, PLEKHD1, RAB3C, TCAP, TMEM123, XPR1

Column: Table_8.XLSX-Cell-type-specific-Unnamed_213
Genes (9): CAMK2G, CATSPERZ, MON2, NPR3, PLXNA3, POLR3E, SLCO1C1, SLCO5A1, ZDHHC18

Column: Table_8.XLSX-Cell-type-specific-Unnamed_214
Genes (9): LRRC41, MDFIC, MPC1, NR4A2, PCDHAC2, PM20D2, TIAM2, TULP4, ZNF219

Column: Table_8.XLSX-Cell-type-specific-Unnamed_215
Genes (9): AGPAT4, GULP1, ISL1, NRIP1, PALS1, PNOC, SKIL, TLE4, ZNF687

Column: Table_8.XLSX-Cell-type-specific-Unnamed_216
Genes (9): ADCY7, FGD6, GABRB1, MPST, NSUN7, PODXL2, SHC4, TMEM132A, ZMPSTE24

Column: Table_8.XLSX-Cell-type-specific-Unnamed_217
Genes (9): CD163L1, COL19A1, DDO, MTM1, NTNG1, POLR2M, RICTOR, TMEM132D, ZNRF3

Column: Table_8.XLSX-Cell-type-specific-Unnamed_218
Genes (8): ACTL6B, GSTO1, MTMR10, OGFOD1, PAQR8, POMGNT2, PPP1R8, TMEM178A

Column: Table_8.XLSX-Cell-type-specific-Unnamed_219
Genes (8): ELAVL4, MVK, ONECUT2, PPIF, SFPQ, TGFB2, TM7SF3, TMEM215

Column: Table_8.XLSX-Cell-type-specific-Unnamed_220
Genes (8): ADH1A, BACE1, BCL2, MYRF, NETO1, ORAI2, PPM1H, TMEM40

Column: Table_8.XLSX-Cell-type-specific-Unnamed_221
Genes (8): CFH, FHOD3, NACAD, OSBPL6, PPP1R26, RDH5, TMEM108, TMEM74B

Column: Table_8.XLSX-Cell-type-specific-Unnamed_222
Genes (8): CCBE1, CTSK, NEK3, OTUB2, PPP1R2, PRDX6, PTGS2, TNNC1

Column: Table_8.XLSX-Cell-type-specific-Unnamed_223
Genes (8): CALB2, ENDOD1, NFASC, PALM3, PDE4B, PRMT2, TPBG, ZIC3

Column: Table_8.XLSX-Cell-type-specific-Unnamed_224
Genes (7): AKT2, FKBP1B, NFE2L3, PCDH19, PRRT4, RTN4, TRHDE

Column: Table_8.XLSX-Cell-type-specific-Unnamed_225
Genes (8): DUSP9, GRIN1, NID2, NINJ2, PCDHB4, PTGER2, TRHR, WNT7A

Column: Table_8.XLSX-Cell-type-specific-Unnamed_226
Genes (7): C1QB, FKBP4, MCTP1, NIPA1, PCK2, PTHLH, SUCLG2

Column: Table_8.XLSX-Cell-type-specific-Unnamed_227
Genes (8): ABCA1, CD4, DDN, NCAM2, NIPAL4, PDE10A, PTPN20, TSPAN11

Column: Table_8.XLSX-Cell-type-specific-Unnamed_228
Genes (8): EYA4, NIPSNAP3A, PFN2, PLCL1, PTPRO, SYNPR, TTL, VEGFA

Column: Table_8.XLSX-Cell-type-specific-Unnamed_229
Genes (8): CALD1, CDR2, CYP4X1, NKAIN1, PHKA1, PIANP, PTTG1, TXNRD2

Column: Table_8.XLSX-Cell-type-specific-Unnamed_230
Genes (8): DMRTA1, EDNRB, FILIP1L, NKX6-2, NPR3, PIP4K2C, PURB, UCHL5

Column: Table_8.XLSX-Cell-type-specific-Unnamed_231
Genes (8): ATP5MK, BUB1, CCND2, EFS, NECTIN4, NMRAL1, NXPH2, PIP5K1A

Column: Table_8.XLSX-Cell-type-specific-Unnamed_232
Genes (8): A2M, BRD4, CALCA, NPSR1, NUDT4, PKP2, RAB3B, VOPP1

Column: Table_8.XLSX-Cell-type-specific-Unnamed_233
Genes (8): CELSR1, GAB1, NRBP2, OLFM1, PLCH2, RACGAP1, RHOB, VWA5B2

Column: Table_8.XLSX-Cell-type-specific-Unnamed_234
Genes (8): CCN4, DDIT4L, DYNLL2, FOXP1, NT5E, PLCZ1, RASSF5, THBS4

Column: Table_8.XLSX-Cell-type-specific-Unnamed_235
Genes (8): ANKS1B, CDKL2, MVK, NUDT1, PLXNA1, PTGER4, RBP4, WNT10A

Column: Table_8.XLSX-Cell-type-specific-Unnamed_236
Genes (8): C1QC, OLIG1, PLXNC1, RASSF5, RELN, RNF180, UGT2B17, ZNF367

Column: Table_8.XLSX-Cell-type-specific-Unnamed_237
Genes (7): COL9A3, ERF, GRB10, IL17RD, OMG, PNMA8A, RESP18

Column: Table_8.XLSX-Cell-type-specific-Unnamed_238
Genes (7): IGFBP5, ITGB4, OPALIN, POLE4, RHBDL1, SMAD1, TAFA2

Column: Table_8.XLSX-Cell-type-specific-Unnamed_239
Genes (7): AJAP1, CAVIN3, DOCK5, OTUD7B, POU3F1, RAB5A, RHOV

Column: Table_8.XLSX-Cell-type-specific-Unnamed_240
Genes (7): FLT3LG, FRMD5, ISLR2, P4HB, PACRG, PLPP6, RIMKLB

Column: Table_8.XLSX-Cell-type-specific-Unnamed_241
Genes (7): ARG2, CYP2J2, PACS2, PPFIA2, RNF14, SEMA4D, WWTR1

Column: Table_8.XLSX-Cell-type-specific-Unnamed_242
Genes (7): APPL2, PAPSS1, PPP1R14C, RPP25, SFT2D3, TAC1, WEE1

Column: Table_8.XLSX-Cell-type-specific-Unnamed_243
Genes (7): ARHGDIG, GAS1, MPZL1, PARD3, PPP4R4, RPS6KA6, STARD5

Column: Table_8.XLSX-Cell-type-specific-Unnamed_244
Genes (7): ANGPTL4, EML1, NRM, PCBP4, PRICKLE2, REPS2, RUFY3

Column: Table_8.XLSX-Cell-type-specific-Unnamed_245
Genes (7): GLRX3, PCDH9, PRKAB2, PYGM, RXFP1, SOX8, SYT7

Column: Table_8.XLSX-Cell-type-specific-Unnamed_246
Genes (7): DSP, OLFML1, PCYT2, PRKAG2, RXFP3, SLC1A1, SP100

Column: Table_8.XLSX-Cell-type-specific-Unnamed_247
Genes (7): ARF6, LIMA1, PDE4B, PRNP, RXRA, SREBF1, SSTR4

Column: Table_8.XLSX-Cell-type-specific-Unnamed_248
Genes (7): CCDC89, COL4A5, FOXP2, INHBA, PDLIM2, PSD3, SAMD10

Column: Table_8.XLSX-Cell-type-specific-Unnamed_249
Genes (7): FRAT1, GPC5, IHH, PSRC1, QPCT, RUSC1, SAMD14

Column: Table_8.XLSX-Cell-type-specific-Unnamed_250
Genes (7): CTSW, HEPACAM, INA, KLHL2, PEX2, PTPRS, SARM1

Column: Table_8.XLSX-Cell-type-specific-Unnamed_251
Genes (7): ATN1, ELOVL6, NUF2, PFKFB3, PRKCE, PTPRU, SCN5A

Column: Table_8.XLSX-Cell-type-specific-Unnamed_252
Genes (7): CD163, CHST8, CNTNAP2, NQO1, PHC1, PWWP2B, SCN9A

Column: Table_8.XLSX-Cell-type-specific-Unnamed_253
Genes (7): HEY2, LGI1, LHB, PHLDA3, PLK3, PXDN, SEMA4G

Column: Table_8.XLSX-Cell-type-specific-Unnamed_254
Genes (7): CLDND1, MAP3K8, PALLD, PDE1A, PHLPP1, PYGO1, SEMA6C

Column: Table_8.XLSX-Cell-type-specific-Unnamed_255
Genes (6): LIN7A, PCDH7, PHLDA1, PIGA, RAB3D, SETD7

Column: Table_8.XLSX-Cell-type-specific-Unnamed_256
Genes (7): BMPR1A, CNTN4, GPX3, PIGZ, POFUT3, RAB3IP, SFRP2

Column: Table_8.XLSX-Cell-type-specific-Unnamed_257
Genes (7): CITED1, IRAK2, KCNT2, NMRAL1, PIK3C2B, RAE1, SH3RF3

Column: Table_8.XLSX-Cell-type-specific-Unnamed_258
Genes (7): IFNA21, PKD2L1, RAP2B, SHD, SPAG5, TSPAN17, USP29

Column: Table_8.XLSX-Cell-type-specific-Unnamed_259
Genes (7): CHGA, MTMR11, PLCL1, PRPF6, RAPGEFL1, RSF1, SHH

Column: Table_8.XLSX-Cell-type-specific-Unnamed_260
Genes (7): EEIG1, MT3, NOS1AP, PLEKHA1, RASAL1, SHISA9, TPM2

Column: Table_8.XLSX-Cell-type-specific-Unnamed_261
Genes (7): B3GALNT1, ID2, PLEKHF1, RBBP7, S1PR1, SLC1A6, TMEM117

Column: Table_8.XLSX-Cell-type-specific-Unnamed_262
Genes (7): IL33, PLEKHH1, RBFOX2, SLC25A3, STXBP6, TFAP2C, TSPYL5

Column: Table_8.XLSX-Cell-type-specific-Unnamed_263
Genes (7): ATP13A4, KRT15, NFE2L3, PLLP, PTPRN2, RBM43, SLC27A2

Column: Table_8.XLSX-Cell-type-specific-Unnamed_264
Genes (7): BAIAP2, CARHSP1, IL7R, PAQR7, PLP1, REM2, SLC32A1

Column: Table_8.XLSX-Cell-type-specific-Unnamed_265
Genes (7): CHRFAM7A, PMVK, PTPRS, RETN, SLC35D3, SLC36A2, SLC6A8

Column: Table_8.XLSX-Cell-type-specific-Unnamed_266
Genes (7): FAM53B, HES1, POLR3E, RAB9B, RGS11, SLC35G2, SMAD7

Column: Table_8.XLSX-Cell-type-specific-Unnamed_267
Genes (7): ANKRD28, FSTL3, LEFTY1, POP4, PXMP2, RNF150, SLC39A6

Column: Table_8.XLSX-Cell-type-specific-Unnamed_268
Genes (7): ARK2C, DDR1, ELF5, PLPP2, PTGER3, SLC41A3, SRGAP3

Column: Table_8.XLSX-Cell-type-specific-Unnamed_269
Genes (7): CDC42EP4, COMMD4, PDE2A, PLEKHB1, PPP1R16B, ROCK2, SLC5A6

Column: Table_8.XLSX-Cell-type-specific-Unnamed_270
Genes (7): DCX, PRIM2, RNASE2, ROGDI, SLC5A7, SNX15, VAV3

Column: Table_8.XLSX-Cell-type-specific-Unnamed_271
Genes (7): ENO3, LAMB2, PRIMA1, RPS6KL1, SLC7A3, SOX11, ZCCHC12

Column: Table_8.XLSX-Cell-type-specific-Unnamed_272
Genes (7): ANKRD13A, BMPER, EHBP1L1, MMP7, PROB1, RPUSD1, SLC8A3

Column: Table_8.XLSX-Cell-type-specific-Unnamed_273
Genes (6): KCNC1, LGR4, PTCH1, RSPO2, SLC9A6, TMEM98

Column: Table_8.XLSX-Cell-type-specific-Unnamed_274
Genes (7): CADPS, NRTN, PADI2, PNPLA7, PTGDS, RTF1, SLC9A7

Column: Table_8.XLSX-Cell-type-specific-Unnamed_275
Genes (7): ASMTL, FZD1, MAN1C1, NRSN1, PTPDC1, RUNX1T1, SNX16

Column: Table_8.XLSX-Cell-type-specific-Unnamed_276
Genes (7): ARRDC3, CTNNAL1, PLA2G4E, PTPRD, RUNX2, SNX31, TTLL1

Column: Table_8.XLSX-Cell-type-specific-Unnamed_277
Genes (7): ABTB2, AMN, CRIM1, PXMP4, RXRG, SOCS5, TIMP3

Column: Table_8.XLSX-Cell-type-specific-Unnamed_278
Genes (7): GNA13, PCYT2, PLCXD1, QDPR, RFTN2, SAMD5, SP8

Column: Table_8.XLSX-Cell-type-specific-Unnamed_279
Genes (7): NOTCH3, OPRL1, PROCR, RAB33A, SEMA6B, SP9, STX2

Column: Table_8.XLSX-Cell-type-specific-Unnamed_280
Genes (6): CPNE6, DLX2, ID1, RAB33B, SST, VCAN

Column: Table_8.XLSX-Cell-type-specific-Unnamed_281
Genes (7): CHD5, MEGF10, RAB37, SERPINA3, STEAP2, STK39, TRO

Column: Table_8.XLSX-Cell-type-specific-Unnamed_282
Genes (7): CHD9, NPY1R, RALGDS, SEMA6A, SERTM1, STK32A, TRAM2

Column: Table_8.XLSX-Cell-type-specific-Unnamed_283
Genes (7): GPR83, HOOK3, PHF20, RAP1A, SEZ6L, SV2A, TPBG

Column: Table_8.XLSX-Cell-type-specific-Unnamed_284
Genes (7): CELSR3, CIDEB, FGL2, ITPR2, RBPJL, SH3BP5, SYNDIG1L

Column: Table_8.XLSX-Cell-type-specific-Unnamed_285
Genes (7): ALG3, DHTKD1, FOXK1, RCBTB1, RESP18, SH3RF1, SYNPR

Column: Table_8.XLSX-Cell-type-specific-Unnamed_286
Genes (6): CCND1, FABP7, GNPTAB, JPH4, SHANK2, TACR1

Column: Table_8.XLSX-Cell-type-specific-Unnamed_287
Genes (7): LAPTM5, RDX, SIPA1L3, SSBP2, TCERG1L, TLE1, WRNIP1

Column: Table_8.XLSX-Cell-type-specific-Unnamed_288
Genes (7): BID, CDC14A, RFTN1, SLC16A14, SPTBN1, TCF4, TFR2

Column: Table_8.XLSX-Cell-type-specific-Unnamed_289
Genes (7): AASS, ERBIN, FSTL5, RFXANK, SLC26A4, SPR, THSD7A

Column: Table_8.XLSX-Cell-type-specific-Unnamed_290
Genes (7): CYP11A1, FCGR2A, MRAS, RHOU, SLC4A7, TALDO1, TMEM132E

Column: Table_8.XLSX-Cell-type-specific-Unnamed_291
Genes (7): PLPP3, RBP4, RHPN2, RNF130, SLC9A2, TMEM53, ZNF510

Column: Table_8.XLSX-Cell-type-specific-Unnamed_292
Genes (7): CDS1, DMD, PEX5L, RNF122, SLC9A4, TMEM65, UNC13A

Column: Table_8.XLSX-Cell-type-specific-Unnamed_293
Genes (7): BIRC2, MYADM, RNF135, SLIT1, TLR2, TMEM91, VNN1

Column: Table_8.XLSX-Cell-type-specific-Unnamed_294
Genes (7): ADK, ERC2, GDAP1, PLAT, RNF13, SLITRK3, TNFSF13B

Column: Table_8.XLSX-Cell-type-specific-Unnamed_295
Genes (7): FLT1, RIT2, RNF141, SLC41A1, SLITRK5, SPART, TNNT1

Column: Table_8.XLSX-Cell-type-specific-Unnamed_296
Genes (7): GNA13, GPRIN3, KIF1B, RNF43, SORL1, TCF7L2, TOX2

Column: Table_8.XLSX-Cell-type-specific-Unnamed_297
Genes (7): DISP2, LRP4, RETSAT, RNF7, SOWAHA, TGFA, TOX3

Column: Table_8.XLSX-Cell-type-specific-Unnamed_298
Genes (7): DKK3, HCN1, RNLS, SPEG, SPIB, TRIM62, TTYH2

Column: Table_8.XLSX-Cell-type-specific-Unnamed_299
Genes (7): AK5, PLEKHG3, PPARA, RTKN2, SPIN1, THBS2, TRIM67

Column: Table_8.XLSX-Cell-type-specific-Unnamed_300
Genes (7): NOL4, RTKN, SHMT1, SPINK8, TIFA, TSPYL4, ZNF3

Column: Table_8.XLSX-Cell-type-specific-Unnamed_301
Genes (7): EBP, NFKBIZ, RASGRP2, S1PR5, SRGAP3, TTC39A, ZFP36

Column: Table_8.XLSX-Cell-type-specific-Unnamed_302
Genes (7): ACADL, LTB, SASS6, SSTR3, STRN, STX3, TTC39B

Column: Table_8.XLSX-Cell-type-specific-Unnamed_303
Genes (6): DEPDC1B, MAPKAPK3, PCLO, SBDS, SSTR4, UBASH3B

Column: Table_8.XLSX-Cell-type-specific-Unnamed_304
Genes (7): NHLH2, SC5D, SH3TC2, SSX2IP, TCTN3, TOM1L1, UBFD1

Column: Table_8.XLSX-Cell-type-specific-Unnamed_305
Genes (7): GPD1, NEDD9, OCIAD2, SCARB2, ST7, UBXN2A, ZCCHC24

Column: Table_8.XLSX-Cell-type-specific-Unnamed_306
Genes (7): FYN, KLHDC3, LINGO1, PON2, SCCPDH, ST8SIA3, USP13

Column: Table_8.XLSX-Cell-type-specific-Unnamed_307
Genes (7): ALOX5, HEATR3, SCD, SORBS1, STIM2, UCHL1, USP28

Column: Table_8.XLSX-Cell-type-specific-Unnamed_308
Genes (7): DENND11, GABRA6, RASA2, SEC11C, STXBP5, SYNGR1, USP29

Column: Table_8.XLSX-Cell-type-specific-Unnamed_309
Genes (7): ADCYAP1, CDS2, DTNA, MEP1A, SEC14L5, SUB1, VASH2

Column: Table_8.XLSX-Cell-type-specific-Unnamed_310
Genes (7): HOOK1, MERTK, RASSF8, SECISBP2L, SPIRE1, SYNGAP1, VSTM2A

Column: Table_8.XLSX-Cell-type-specific-Unnamed_311
Genes (7): AGFG1, LCOR, MCUB, MYO10, SEMA3D, SYT17, VSTM5

Column: Table_8.XLSX-Cell-type-specific-Unnamed_312
Genes (6): DAAM2, PKMYT1, PRICKLE1, TACR3, TAFA1, VWC2

Column: Table_8.XLSX-Cell-type-specific-Unnamed_313
Genes (6): ASCL1, ATP6V1G2, GPAM, TANC1, TMBIM1, WDR6

Column: Table_8.XLSX-Cell-type-specific-Unnamed_314
Genes (7): PROCA1, SERINC5, TBATA, TJAP1, TRIM37, WIF1, ZNF787

Column: Table_8.XLSX-Cell-type-specific-Unnamed_315
Genes (6): ITM2B, ITSN1, SERPIND1, TCEAL6, VPS13C, XKR6

Column: Table_8.XLSX-Cell-type-specific-Unnamed_316
Genes (7): IDS, LRFN5, SGK2, TCF20, TIMP3, URM1, ZBTB16

Column: Table_8.XLSX-Cell-type-specific-Unnamed_317
Genes (7): IGF2BP2, MIOS, PLCXD2, SDSL, SH3GL3, TENM4, ZNF385A

Column: Table_8.XLSX-Cell-type-specific-Unnamed_318
Genes (7): ALDH7A1, KCNMA1, RB1, SIRT2, THRB, TTLL7, ZNF385B

Column: Table_8.XLSX-Cell-type-specific-Unnamed_319
Genes (7): CLN8, CTSC, ENPP2, SLAIN1, THSD7B, TMEM179, ZFP57

Column: Table_8.XLSX-Cell-type-specific-Unnamed_320
Genes (7): PSD2, RFTN1, SLC22A23, STMN3, TMEM150C, YIPF2, ZNF618

Column: Table_8.XLSX-Cell-type-specific-Unnamed_321
Genes (6): CHST2, ESRRG, GSTM2, SLC25A10, TMEM200A, TRIM46

Column: Table_8.XLSX-Cell-type-specific-Unnamed_322
Genes (6): DHRS3, PPP3CB, RBKS, SLC25A1, TMEM74, ZNF428

Column: Table_8.XLSX-Cell-type-specific-Unnamed_323
Genes (6): ANKRD29, GRIA4, PRP4K, SLC25A38, SLC4A2, TMEM8B

Column: Table_8.XLSX-Cell-type-specific-Unnamed_324
Genes (6): BCAR3, GEM, NSF, SLC35A2, SLC35B2, TNFRSF25

Column: Table_8.XLSX-Cell-type-specific-Unnamed_325
Genes (6): CMTM3, KLF13, SLC44A1, SLITRK1, SOCS1, TNR

Column: Table_8.XLSX-Cell-type-specific-Unnamed_326
Genes (6): BCAR1, DPYSL5, MAPK4, NAIP, SLC45A3, TRAIP

Column: Table_8.XLSX-Cell-type-specific-Unnamed_327
Genes (6): CSPG5, EMP1, LAMB1, SLC48A1, TMPRSS5, TRANK1

Column: Table_8.XLSX-Cell-type-specific-Unnamed_328
Genes (6): ABL1, CCL1, GREM2, HBEGF, SLC5A11, TRIO

Column: Table_8.XLSX-Cell-type-specific-Unnamed_329
Genes (6): AGL, CACNA1A, EIF4G3, MMP2, SLCO3A1, TTC19

Column: Table_8.XLSX-Cell-type-specific-Unnamed_330
Genes (6): AMIGO2, KIT, MAOA, SCARB2, SLPI, TUB

Column: Table_8.XLSX-Cell-type-specific-Unnamed_331
Genes (6): BLTP3B, CACNA1E, CHSY1, MFAP3, SMAD7, SUSD4

Column: Table_8.XLSX-Cell-type-specific-Unnamed_332
Genes (6): KIF26A, NDRG4, RND2, SMCO3, ST6GALNAC5, UNC13B

Column: Table_8.XLSX-Cell-type-specific-Unnamed_333
Genes (6): CDC37L1, DECR1, PDGFRL, RTN4RL1, SNX15, UNC79

Column: Table_8.XLSX-Cell-type-specific-Unnamed_334
Genes (6): DPY19L3, DSCAML1, SPECC1, SYNE1, TYMP, USP27X

Column: Table_8.XLSX-Cell-type-specific-Unnamed_335
Genes (6): ABCC3, EFNB3, HCFC1, SPART, TRPS1, USP46

Column: Table_8.XLSX-Cell-type-specific-Unnamed_336
Genes (6): C4B, EPN2, HOXD9, PGBD5, SPTLC1, WASL

Column: Table_8.XLSX-Cell-type-specific-Unnamed_337
Genes (6): ARHGEF7, ARL4C, GALNT17, IDH2, SRD5A1, SYT11

Column: Table_8.XLSX-Cell-type-specific-Unnamed_338
Genes (6): GAS7, GPRC5B, PSEN1, RPRM, SRPK3, WFS1

Column: Table_8.XLSX-Cell-type-specific-Unnamed_339
Genes (6): CAMK2A, GBP6, IL1RAP, RGS16, ST18, WIPF3

Column: Table_8.XLSX-Cell-type-specific-Unnamed_340
Genes (6): PAPSS2, STMN4, SYDE2, VEGFC, VEGFD, WSCD2

Column: Table_8.XLSX-Cell-type-specific-Unnamed_341
Genes (6): ITIH5, JAZF1, PDPN, STRN, SULF2, XKR4

Column: Table_8.XLSX-Cell-type-specific-Unnamed_342
Genes (6): ACOT1, CAMKK2, CASK, KMT5C, USF2, YDJC

Column: Table_8.XLSX-Cell-type-specific-Unnamed_343
Genes (6): CD302, NR1D2, SNX30, SYN1, TAF13, YPEL1

Column: Table_8.XLSX-Cell-type-specific-Unnamed_344
Genes (6): CDC42EP3, FGFR2, ITGB7, TALDO1, TXNIP, YWHAZ

Column: Table_8.XLSX-Cell-type-specific-Unnamed_345
Genes (6): KCNH1, PTX3, RGP1, TCEANC, ZC3H12B, ZFPM1

Column: Table_8.XLSX-Cell-type-specific-Unnamed_346
Genes (6): ARHGAP15, DIXDC1, ELOA, RTL4, TESK2, YAP1

Column: Table_8.XLSX-Cell-type-specific-Unnamed_347
Genes (6): FSCN2, HPS5, ITPRID2, SPINT2, TFEB, ZNF189

Column: Table_8.XLSX-Cell-type-specific-Unnamed_348
Genes (6): DCN, PARP3, PLD1, PPEF2, THBS3, ZNF251

Column: Table_8.XLSX-Cell-type-specific-Unnamed_349
Genes (6): C1QTNF5, EFNB2, FNTB, RAE1, TJAP1, ZNF462

Column: Table_8.XLSX-Cell-type-specific-Unnamed_350
Genes (6): CDK8, MAP4, ME2, PYGL, TLL2, ZNF667

Column: Table_8.XLSX-Cell-type-specific-Unnamed_351
Genes (6): DNAJB2, GDF10, PTAFR, SIPA1L1, TM7SF3, ZNF831

Column: Table_8.XLSX-Cell-type-specific-Unnamed_352
Genes (6): CD14, PPARGC1A, SLITRK4, TMCC2, USP30, ZFP92

Column: Table_8.XLSX-Cell-type-specific-Unnamed_353
Genes (6): DSCAM, SCRIB, SPARCL1, TMCC3, TRIM67, ZRANB3

Column: Table_8.XLSX-Cell-type-specific-Unnamed_354
Genes (6): IL1RAPL2, MSANTD3-TMEFF1, SLK, SOD2, TPRKB, ZSCAN18
